Source: Rummagene, which extracts columns of genes from supplementary tables. Genes are given as human symbols even where the study used another organism, and not in the table's order.

Genes (5): BGLAP, GAPDH, IBSP, SPP1, TNFRSF11B
Column: 40349_2015_Article_34.nxml--Gene
Caption: than 1, indicating that differentiation of osteoblasts was accelerated in the ultrasound-stimulated samples (Table **2**)  Fold change in relative mRNA levels by guided wavesMean ± s.d.OPNOCNALPBSPOPG

Paper: PMC4526286
